Paper: PMC12810911
Source: Rummagene, which extracts columns of genes from supplementary tables. Genes are given as human symbols even where the study used another organism, and not in the table's order.

Column: pone.0340809.s002.xlsx-DEGs-Unnamed_0
Genes (920): AADAC, AADACL3, ABCB1, ABCB4, ABCG1, ABCG2, ACE2, ACHE, ACRBP, ACVR1C, ADAM2, ADAM20, ADAM28, ADAM30, ADAMTS1, ADAMTS15, ADAMTS17, ADAMTS3, ADAMTS4, ADAMTS5, ADCY1, ADORA2B, ADORA3, ADRA1B, ADTRP, AFF3, AGPAT5, AGR3, AGXT, AHNAK2, AHRR, AICDA, AJAP1, AKR1C2, ALDH1A1, ALDH1A2, ALDOC, ALPK2, AMER2, AMZ1, ANGPT2, ANGPTL2, ANKRD1, ANKRD33, ANKRD9, ANPEP, ANTXR1, AP1S3, APBA2, APC2, APCDD1, APEX1, APOD, AQP1, AR, ARG2, ARL14EPL, ARL17A, ARMCX1, ARTN, ARVCF, ASAP3, ASB13, ASB2, ASB4, ASMT, ASPG, ASPHD2, ASXL3, ATAD3C, ATG9B, ATP6V0A4, ATP8A2, B3GNT7, BBC3, BCAR3, BCAS1, BCL6, BDKRB2, BEST4, BEX1, BHLHE40, BHMT2, BICC1, BIN2, BMP2, BMPR1B, BRDT, BRICD5, BRINP2, BSN, BTBD16, BTNL9, C11orf21, C14orf132, C17orf67, C19orf18, C1QTNF3, C20orf202, C20orf203, C3, C5AR2, C5orf46, C6, C8orf58, C9, C9orf152, CA1, CA12, CA3, CACNA1G, CACNA2D4, CACNG4, CAMK2A, CARD11, CASS4, CATSPER1, CATSPERG, CBS, CC2D2B, CCDC116, CCDC13, CCDC141, CCDC181, CCDC183, CCDC30, CCDC62, CCK, CCL13, CCL3, CCL4, CCL5, CCNYL1, CCR1, CCR6, CD101, CD163, CD180, CD248, CD300LG, CD44, CD5L, CD83, CDCP1, CDH6, CDKL3, CDKN1A, CDKN3, CDON, CEL, CELSR1, CEP85, CERCAM, CETP, CFD, CGA, CGREF1, CHAC1, CHD5, CHI3L2, CHRDL1, CHRM2, CHRM5, CHRNA10, CHRNE, CHST2, CILP, CKMT1B, CLDN15, CLDN5, CLDN8, CLEC10A, CLEC14A, CLEC18B, CLSTN2, CMAS, CMYA5, CNIH2, CNN2, CNR1, CNTNAP1, COL11A2, COL17A1, COL24A1, COL4A6, COL6A3, COL7A1, COMP, CORO2A, COTL1, CPA5, CPAMD8, CPB1, CPLX1, CPNE9, CPS1, CPSF4L, CPXM1, CRABP2, CRB2, CRCT1, CRH, CRIP2, CRLF1, CSMD2, CST4, CTAGE8, CTNND2, CTPS1, CTSW, CTTNBP2, CUBN, CX3CL1, CXADR, CXCL1, CYP24A1, CYP2A13, CYP2C18, CYP39A1, DAPK1, DAPP1, DCHS2, DDB2, DDX11, DEFA3, DEPTOR, DERL3, DHCR24, DHRS2, DHRS9, DIO3, DKK1, DLGAP1, DNAH11, DNAH12, DNAH17, DNAJB5, DNHD1, DOC2B, DPEP1, DPP6, DRD1, DRP2, DSG3, DUOX1, ECM1, ECT2L, EDA2R, EDAR, EDN1, EFEMP1, EFHC2, EGR3, EHF, EMILIN2, EML5, ENDOG, ENKUR, ENTPD3, EPDR1, EPO, EPYC, ERCC6L, ERICH2, ERVV-2, ESCO2, ESR1, ESYT3, EXOC3L4, EXTL3, F2R, FABP4, FAHD2B, FAM156A, FAM193B, FAM194C, FAM20A, FAM229A, FAM25A, FAT2, FAT3, FBLN5, FCAR, FCER1G, FCGBP, FCGR2C, FCRL5, FGD3, FGF18, FGFBP1, FGFBP2, FGL1, FHOD3, FIBCD1, FKBP10, FKBP5, FMR1NB, FNDC4, FOLH1, FUOM, FXYD3, FZD7, GABRB3, GABRP, GABRR2, GADD45G, GALNT15, GALNT6, GAP43, GAS1, GAS2L3, GAST, GATM, GCNT1, GDF9, GDPD2, GFRA2, GGT5, GH1, GLB1L2, GLIPR1, GLRA2, GLUL, GNAL, GNB1L, GNB5, GNG2, GNG4, GNLY, GOLM1, GOLT1A, GP6, GPAT2, GPC2, GPC5, GPER1, GPIHBP1, GPR12, GPR37, GPR37L1, GPR68, GPRIN1, GRB14, GREB1, GREB1L, GRHL3, GRIN2C, GRIN2D, GRIP2, GRK7, GRM2, GSDMA, GSG1, GSTA1, GSTO2, GUCA1B, GYG2, GZMB, HAND2, HBB, HBD, HBE1, HBZ, HCAR1, HCRTR1, HEATR4, HEPHL1, HES6, HHLA1, HILPDA, HIPK4, HK3, HLA-G, HMBS, HMCN1, HMGA2, HMGCS2, HOXD10, HPDL, HPGDS, HPRT1, HRH4, HS3ST2, HS3ST3A1, HSF4, HSF5, HSPA12B, HSPA1A, HSPA1B, HSPB2, HSPB6, HTR2B, HTRA1, HUNK, IFI27L1, IFNE, IGF2, IGFBP1, IGFBP2, IGFBP6, IGFBPL1, IGFL2, IGLL5, IGSF1, IGSF11, IL10, IL17RB, IL1B, IL1R2, IL2RB, IL31RA, IL33R, IL34, IL38, IL5RA, IL7R, ILDR1, INA, INHA, INHBA, INSIG1, INSL6, IQCH, IQSEC3, IRX3, ISM2, ITGA7, ITGAD, ITGB6, ITM2B, JAKMIP2, KATNBL1, KCNA3, KCNA4, KCNAB3, KCND1, KCNE1, KCNH1, KCNIP4, KCNJ12, KCNJ6, KCNK12, KCNK17, KCNK6, KCNK7, KCNQ3, KCNS2, KCTD4, KDELR3, KIAA0319, KIAA1210, KIAA1549L, KIF26B, KISS1, KLC3, KLHL13, KLLN, KLRC1, KRABD1, KRT14, KRT15, KRT17, KRT19, KRT34, KRT38, KRT4, KRTAP26-1, LAMA5, LAT, LDLR, LEKR1, LEP, LGALS1, LGALS3, LGALS4, LGI3, LILRA4, LILRA6, LILRB2, LIPH, LONRF3, LPAR5, LRCH2, LRFN5, LRP2BP, LRRC24, LRRC27, LRRC38, LRRC4, LRRC63, LRRN4CL, LRTM3, LSAMP, LSMEM2, LTB4R, LTB4R2, LTF, LYN, LYNX1, M1AP, MAEL, MAG, MAGEA4, MAGEA9B, MAGIX, MALL, MAMDC4, MAPRE2, MARCO, MASP1, MATN4, MBLAC1, MC1R, MCAM, MCF2L, MCM6, MDFI, MDH1B, ME3, MEDAG, MEP1A, MEPE, METRN, METTL21C, MFSD2B, MGAT3, MGAT5B, MGST1, MIA2, MICAL2, MICB, MINPP1, MLIP, MMP12, MMP19, MMP2, MMP28, MMRN1, MOV10L1, MPO, MPP3, MPP4, MSH4, MT1F, MT2A, MTHFD1, MTHFD2, MTMR4, MUC1, MUC19, MVD, MXRA7, MYL10, MYL3, MYL9, MYLK3, MYO15A, MYO1A, MYOZ3, NAV3, NBPF10, NBPF12, NCALD, NDP, NDRG1, NEB, NEDD4L, NEFH, NEGR1, NEK11, NFAM1, NFASC, NHLRC1, NID1, NKX3-1, NME5, NMUR1, NNMT, NOL4, NOTCH3, NPIPA5, NPIPB4, NPIPB8, NPL, NPNT, NT5M, NTF3, NUAK1, NUP210L, NUPR1, NXNL2, NXPH4, OAF, OBSCN, OBSL1, OR10A3, OR2AK2, OR2G6, ORM1, OSGIN2, OTUB2, OXTR, PABPC4L, PABPC5, PADI1, PAEP, PAGE2, PAGE2B, PAK3, PAPPA2, PAQR6, PAX8, PBK, PBX4, PCDH10, PCDH17, PCDH19, PCDHB11, PCDHB16, PCK2, PCSK6, PDCD1LG2, PDE2A, PDE6H, PDGFD, PDPN, PEX11G, PGD, PGR, PHGDH, PHKG1, PHLDA1, PHLDA2, PHYH, PHYHIP, PI16, PIGR, PIK3AP1, PILRB, PIPOX, PITPNM3, PIWIL3, PKD1L1, PKD1L2, PKD1L3, PLA2G2A, PLA2G4A, PLA2G7, PLA2R1, PLAC1, PLAC8, PLCD3, PLCL2, PLEK, PLEK2, PLEKHG4B, PLXNA4, PMAIP1, PNMA2, POLR2J2, POMC, POPDC3, PORCN, POU1F1, POU2F3, PPFIA4, PPIL6, PPL, PPM1N, PPP1R13B, PPP1R1C, PPP1R3E, PPP4R4, PRDM1, PRDM8, PRG2, PRKCB, PRL, PROK1, PRPH2, PRR9, PRSS36, PRUNE2, PRX, PTCH1, PTCHD4, PTGER3, PTH1R, PTN, PTPN13, PTPRH, PTPRN, PTPRQ, PYCR1, PYGM, QSOX1, RAB42, RAB44, RAMP1, RAPGEFL1, RARRES1, RASA4, RASA4B, RASEF, RASGRF2, RASGRP1, RASL10B, RBP1, RBP4, RBP7, RCN3, RDH13, REEP1, RELB, RELN, REPS2, RFPL4B, RGN, RGPD1, RGPD3, RGPD5, RGPD6, RGS22, RIMS1, RIPPLY1, RNASE12, RNF112, RNF208, RNF224, ROR1, ROS1, RP1, RPUSD3, RRM2, RTN2, RTN4RL1, RUNDC3B, RXFP1, S100A7, SAA1, SAP25, SCAMP5, SCARA5, SCN10A, SCN3A, SCN4A, SCN5A, SCUBE1, SCUBE2, SEMA3A, SEMA3E, SEMA4F, SEMA4G, SEMA5A, SEMA6C, SERPINA3, SERPINA6, SERPINB2, SERPINB4, SERPINE2, SGPP2, SH3BP2, SH3BP5, SH3PXD2A, SH3PXD2B, SH3RF2, SHANK1, SHD, SHOX2, SIGLEC6, SIRPB2, SKAP1, SLAMF6, SLC10A4, SLC10A6, SLC12A5, SLC12A8, SLC16A13, SLC16A7, SLC18A2, SLC1A2, SLC22A13, SLC22A14, SLC22A17, SLC25A15, SLC25A34, SLC25A53, SLC26A2, SLC26A6, SLC28A1, SLC28A2, SLC34A2, SLC35F3, SLC38A3, SLC39A14, SLC39A4, SLC43A3, SLC45A1, SLC4A10, SLC4A5, SLC5A1, SLC67A1, SLC6A12, SLC6A15, SLC6A9, SLC7A11, SLC7A4, SLFN11, SLFN13, SLPI, SMAD6, SMIM5, SMOX, SMTNL2, SNAI2, SOAT1, SOWAHA, SOX15, SPAG4, SPANXN5, SPATA18, SPP1, SPRED3, SRRM3, SSPN, ST18, ST3GAL5, STAB2, STAT4, STC1, STX1A, SULT1E1, SUN3, SV2B, TAC3, TAS1R3, TAS2R41, TBX21, TCHHL1, TEKT2, TEX12, TGFB1, TGM3, THSD7A, TIMP1, TIPE3, TM4SF5, TMEM132B, TMEM132C, TMEM132E, TMEM158, TMEM184A, TMEM240, TMEM45A, TMEM61, TMEM74B, TMPRSS12, TNC, TNFRSF10C, TNFRSF21, TNFRSF25, TNFRSF4, TNFSF18, TOR4A, TPBG, TPH2, TPRN, TPTE2, TRIM22, TRIM34, TRIM46, TRIM55, TRPC4, TRPV3, TSHZ2, TTC23L, TTC32, TTC6, TTLL10, TTLL7, TTN, TUBAL3, TUBB2A, TWIST1, TWIST2, UCHL1, UCN2, UCP3, UPB1, UPK1B, UPK3B, UVSSA, VEGFA, VIT, VNN1, VSIG2, VSIG4, VSTM5, VTCN1, VTN, VWA2, WBP2NL, WDR49, WDR72, WDR86, WDR90, WNT4, WNT5B, WT1, ZCCHC2, ZFP92, ZNF135, ZNF280B, ZNF331, ZNF385C, ZNF514, ZNF516, ZNF667, ZNF703, ZSCAN4

Column: pone.0340809.s002.xlsx-intersection_gene-value
Genes (48): ABCB1, ALOX15B, APEX1, AR, ARG2, BCL6, BHLHE40, CBS, CHD5, CXCL1, DEPTOR, DHCR24, DHRS2, EHF, ENDOG, ESR1, FLT1, GADD45G, HK3, HMGA2, HSPA1A, HTRA1, IGFBP1, IL24, KCNJ12, KRT19, LGALS3, MAEL, MCAM, MTHFD2, NDRG1, NOX1, NUAK1, OXTR, PAX8, PGR, PHGDH, PLA2G2A, PLA2R1, RBP1, RELB, RRM2, SLC16A7, SMAD6, TWIST1, TWIST2, VEGFA, WT1

Column: pone.0340809.s002.xlsx-SVM_gene-FeatureName
Genes (34): ABCB1, ALOX15B, APEX1, AR, ARG2, BCL6, CBS, COL18A1, CXCL1, DHCR24, ESR1, FLT1, GADD45G, HMGA2, HSPA1A, IGFBP1, IL24, KRT19, LGALS3, MCAM, MTHFD2, NDRG1, OXTR, PAX8, PGR, PHGDH, PLA2G2A, PLA2R1, RELB, RRM2, SMAD6, TWIST1, TWIST2, WT1

Column: pone.0340809.s002.xlsx-LASSO_gene-lassoGene
Genes (9): APEX1, CBS, CXCL1, DHCR24, ESR1, LGALS3, PLA2G2A, PLA2R1, TWIST1

Column: pone.0340809.s002.xlsx-XgBoost_gene-Feature
Genes (9): ABCB1, CBS, ESR1, IGFBP1, LGALS3, PLA2G2A, PLA2R1, RRM2, TWIST1
